Paper: PMC9731329
Gene lists read by software from the paper's tables and supplementary files (Rummagene). Names were converted to human gene symbols, whatever the organism studied; row order is not kept.

Column: fonc-12-1051450.pdf-7-TABLE_5_Expression_data_of_6_candidate_protein_markers_for_diagnosis_of_advanced_GAC
Genes (5): SERPINA4, LYZ, SAA1, LTF, F12
